Paper: PMC11866972
Gene lists read by software from the paper's tables and supplementary files (Rummagene). Names were converted to human gene symbols, whatever the organism studied; row order is not kept.

Column: main.nxml-Table_2-CHIP_type; mmc3.pdf-4-Table_2_The_relationship_between_CHIP_gene_and_mLOY_status
Genes (6): ASXL1, DNMT3A, JAK2, PPM1D, TET2, TP53

Column: main.nxml-Table_4-Gene
Genes (6): CD99, CSF2RA, RPS4Y1, SLC25A6, TMSB4Y, USP11

Column: mmc2.xlsx-S18-Table_S18_Loci_reported_by_Kessler_et_al_that_were_replicated_with_a_SKAT-O_rare-variant_test_in_this_study
Genes (15): ANAPC5, ARHGAP25, ARHGAP45, AZGP1, CEBPB, ELF1, GAB2, MACROH2A1, MYCN, NREP, NUP205, REG3G, SESN1, SPRED2, TADA2B
